Paper: PMC4158131
Source: Rummagene, which extracts columns of genes from supplementary tables. Genes are given as human symbols even where the study used another organism, and not in the table's order.

Column: 13567_2014_Article_78.pdf-2-Seq_type
Genes (5): SDCBP CD82 MMP11 DENND2B CRYBG1
